Paper: PMC5934726
Gene lists read by software from the paper's tables and supplementary files (Rummagene). Names were converted to human gene symbols, whatever the organism studied; row order is not kept.

Column: ol-15-05-7783.nxml--Gene
Caption: the identification of the HCC-associated target genes for hsa-miR-1 and hsa-miR-20a-5p. As presented in **Table II**  HCC-associated miRNA target genes obtained from the OncoDB.HCC databaseCCND1E2F1EGFRMYCNOS2AVEGFAMETCDKN1ANPM1THBS1TP53
Genes (11): CCND1, CDKN1A, E2F1, EGFR, MET, MYC, NOS2, NPM1, THBS1, TP53, VEGFA
